Paper: PMC12218001
Gene lists read by software from the paper's tables and supplementary files (Rummagene). Names were converted to human gene symbols, whatever the organism studied; row order is not kept.

Column: 41598_2025_6922_MOESM1_ESM.pdf-0-Symbol
Genes (29): ACTA2, ANKRD30BL, BAG6, BBC3, CDKN1A, DUSP4, DUSP6, EDA2R, EGR1, EPHA2, H2AC6, H2BC21, H2BC5, H4C15, INPP5D, KDM6B, LRP1, MUC19, MUC20, NECTIN4, NOTCH1, PHLDA3, PLK2, SESN1, SPATA18, TMT1A, TOB1, TP53INP1, ZMAT3

Column: 41598_2025_6922_MOESM1_ESM.pdf-1-ARC
Genes (30): ACAD11, BTG2, CLIP3, CMBL, CREBBP, CYFIP2, CYP4F3, DRAM1, DYRK1B, ETV5, FDXR, GAL3ST4, H1-0, H2AC25, HSPA4L, KITLG, LRRTM2, MDM2, MMP2, NRG1, PLK3, RPS27L, RRM2B, SESN2, SLC30A1, SRSF8, SULT1C4, SYTL3, TNFRSF10B, TRANK1

Column: 41598_2025_6922_MOESM1_ESM.pdf-2-DDIT4
Genes (32): ADCYAP1R1, AEN, AFF4, AHNAK, ANKRD33B, ATCAY, BAX, CCNG1, CDC42EP3, DDB2, ENC1, FBN2, FBXW7, GCC2, KDM5B, KMT2D, LMNA, LRRN3, NAV1, NAV2, PDPK1, PER1, PNRC1, POLH, PPM1D, RFX7, SCRT2, SLC12A4, SUSD6, TBX3, TENM4, TRIM2

Column: 41598_2025_6922_MOESM1_ESM.pdf-3-POLR2A
Genes (32): ADAMTS4, AKNAD1, APBA1, ARRDC3, ASCC3, CCDC88C, CELF3, CES2, DNAAF9, EP300, FBXO22, FMN1, GADD45A, IER5, JUN, KDM4B, KMT2C, MGRN1, NCKAP5L, PLK1, POLR2A, REV3L, RFX3, RNF44, RUSC2, SESN3, SOX4, TBX2, TRAF4, WFIKKN2, ZFHX2, ZNF462

Column: 41598_2025_6922_MOESM1_ESM.pdf-4-KIF5A
Genes (33): ABCC1, APC2, BPTF, BRD2, COQ8A, DYNC1H1, EEF2, FAT1, FLNC, GATA3, HECTD4, HUWE1, ITPR1, KIF20A, LAMB1, LRATD1, MAP1A, MDN1, MEX3A, MTCL2, MYT1, NCOR2, OBSCN, OGA, PLXNA2, PLXNB2, PTP4A1, SRRM4, SYNE1, TRIO, TSPAN11, UNC80, XPC

Column: 41598_2025_6922_MOESM1_ESM.pdf-5-ARAP1
Genes (5): IGF2R, KMT2B, PLCXD2, SPTAN1, SRRM2

Column: 41598_2025_6922_MOESM1_ESM.pdf-6-Symbol
Genes (30): APBA1, ATAD2, CCNE2, CDC45, CDK2, CDK7, CDT1, CERS1, CHAF1B, DONSON, DSCC1, DTL, EXO1, FBXO5, FEN1, MCM4, PAQR4, PKMYT1, POLA2, PRPF31, PSMC3IP, RGL2, RMI2, SPC25, SSBP1, TCF19, TK1, UNG, VARS2, WDR76

Column: 41598_2025_6922_MOESM1_ESM.pdf-7-CDC6
Genes (33): ASF1B, CCNE1, CDK1, CENPM, CENPQ, CENPU, DAXX, DSN1, E2F1, E2F2, E2F8, FANCD2, FANCG, GINS2, GMNN, GTF2H2, IFT25, MCM5, MYB, NRM, PCNA, POLD3, PRIM1, RAD51AP1, RBBP8, RFC2, RFC4, RNASEH2A, RRM2, SLBP, UHRF1, USP1, WDHD1

Column: 41598_2025_6922_MOESM1_ESM.pdf-8-RFC5
Genes (33): ACAT2, ARL6IP6, BLM, BRCA1, CDC25A, CDCA4, CDCA5, CDCA7, CDCA7L, CHAF1A, CLSPN, DCTPP1, DYNC2I2, FANCI, GINS1, GINS3, HAT1, HELLS, ITPRIPL1, MCM3, MYBL2, ORC1, ORC6, PSMG1, RAD51, RRM1, SPC24, TEDC2, TMEM109, TYMS, UBE2T, UBR7, ZNF367

Column: 41598_2025_6922_MOESM1_ESM.pdf-9-RECQL4
Genes (33): ABCF1, BRI3BP, CENPX, CHEK1, CKS1B, CTNNAL1, DHFR, DNAJC9, EED, ESCO2, EXOSC9, FANCL, GGCT, H2AX, HES6, KANK2, LRRC45, MASTL, MCM2, MCM6, MELK, NAB1, PASK, PCLAF, PLEKHH3, SHCBP1, SHMT1, SLC29A1, SPIN4, TMEM106C, YEATS4, ZMYND19, ZWINT

Column: 41598_2025_6922_MOESM1_ESM.pdf-10-C1orf21
Genes (33): CARHSP1, COCH, DCLRE1B, DDX11, DPYSL5, DUT, GMPS, H2AZ1, HTR3A, LIG1, LRRC42, MCM10, MCM8, MSH2, MSH6, NASP, NCAPG, NDC80, NDUFA6, POGLUT3, POLA1, POLD1, PRIM2, RBL1, RECQL, SAMD1, SLC25A1, TFDP1, TONSL, TRIR, TUBA1B, TUBB, ZNF672

Column: 41598_2025_6922_MOESM1_ESM.pdf-11-RBBP7
Genes (33): ACADM, ALYREF, ANP32B, BRIP1, CDC7, CEBPG, CNP, DAXX, DEK, EMP2, FN3KRP, GINS4, H3-3A, HNRNPF, IDH2, LOC102724594, MAD2L1, MCM7, NUP85, PHGDH, PRXL2A, PSIP1, PSMC3, RANBP1, RASL11B, RFC3, SLC1A5, SLC20A1, SRSF7, TIMELESS, TOMM5, TUBB, TUBG1

Column: 41598_2025_6922_MOESM1_ESM.pdf-12-FDPS
Genes (33): ACACA, BUB3, CDK4, CLN6, DHCR24, H2AZ2, HAUS2, HMGB1, HNRNPD, HNRNPDL, JPT2, KLHL23, KPNA2, MCMBP, MTHFD2, NUP43, PAICS, PGAM1, PHF10, POLE, PPIF, PPM1G, RAD1, SAE1, SESTD1, SHMT2, SKP2, SRP9, SRSF10, SRSF2, SRSF9, TMEM97, TMPO
